Paper: PMC10718224
Gene lists read by software from the paper's tables and supplementary files (Rummagene). Names were converted to human gene symbols, whatever the organism studied; row order is not kept.

Column: hep-79-149-s002.docx-5-Gene
Genes (26): EML4, PPWD1, ZBTB1, RBBP6, IFT80, SHPRH, AHCTF1, MALT1, TRIM47, LMO7, TMF1, UFL1, ZBTB11, WDR72, TTC3, MAFK, RANBP2, NFIC, TFAP2C, SCAF11, BPTF, RNF217, HES2, POU5F1, MTF2, HERC4
